Paper: PMC2818301
Gene lists read by software from the paper's tables and supplementary files (Rummagene). Names were converted to human gene symbols, whatever the organism studied; row order is not kept.

Column: v1.xml-Table_1-Group
Genes (5): BAG6, C6orf47, CLIC1, GPANK1, PRB3
